Paper: PMC13541660
Gene lists read by software from the paper's tables and supplementary files (Rummagene). Names were converted to human gene symbols, whatever the organism studied; row order is not kept.

Column: DataSheet1.docx-0-Gene
Genes (9): KRT4 CTNND2 KRT77 KRT1 KRT6C KRT6B KRT79 KRT6A CNTN4
